Paper: PMC6054186
Source: Rummagene, which extracts columns of genes from supplementary tables. Genes are given as human symbols even where the study used another organism, and not in the table's order.

Column: rry038.nxml--Unnamed_1
Caption: well as signals that were not significantly above the background intensity in at least **2**  Significantly up- or downregulated genes with the highest fold changes 6 h after withdrawal of 123IUdR (a) and 24 h after exposure to α-particles (b) and γ-rays (c) using the determined equi-effect doses/activitiesGeneSymbolMKXLOC401317BBC3PDE11AFLT3LOXL3LTBNOVNCRNA00304BZRAP1C12orf34
Genes (8): FAM222A BBC3 FLT3 LTB MKX PDE11A LOXL3 TSPOAP1
